Paper: PMC8966160
Gene lists read by software from the paper's tables and supplementary files (Rummagene). Names were converted to human gene symbols, whatever the organism studied; row order is not kept.

Column: 12931_2022_1997_MOESM1_ESM.docx-0-Target
Caption: neutrophilic inflammation. Representative examples of H&E stained lung section are depicted in Additional file **1**  Additional file 1. Representative examples of sagittal lung sections stained with Hematoxylin and Eosin in LPS-treated vitamin D sufficient and deficient mice either pretreated with vehicle
Genes (5): CXCL1, CXCL2, CXCL5, RPL27, TJP1
